Gene lists read by software from the paper's tables and supplementary files (Rummagene). Names were converted to human gene symbols, whatever the organism studied; row order is not kept.

Genes (9): ACE, CCR5, GCK, HDAC1, INSR, PPARG, PRKCA, RHOA, SOD2
Column: fphar-13-1096536.nxml--Hub_gene
Caption: et al., 2020 (http://www.pdb.org/), and PDB codes of the protein receptors were summarized in **Table 2**  Results of 9 hub genes and Forsythiaside molecular dockingPPARGINSRPRKCASOD2GCKACERHOAHDAC1CCR5

Genes (521): ABCC1, ABL1, ABO, ACADM, ACAT1, ACE, ACE2, ACHE, ACP3, ADAM10, ADAM17, ADH1B, ADH1C, ADH5, ADK, ADORA1, ADORA2A, ADORA2B, ADORA3, ADRA1D, ADRA2A, ADRA2B, ADRA2C, ADRB1, ADRB2, ADRB3, AGXT, AHCY, AKR1B1, AKR1B10, AKR1C2, AKR1C4, AKT1, AKT3, ALB, ALDH2, ALDOA, ALK, ALOX5AP, ALPL, AMD1, AMPD3, AMY1A, AMY2A, ANG, ANXA5, AOC3, APCS, APH1A, APH1B, APP, APRT, AR, ARF1, ARG2, ARHGAP1, ATM, ATOX1, AURKA, AVPR1A, AZGP1, B3GAT1, BACE1, BAG1, BAX, BCAT2, BCHE, BCL2, BDKRB2, BHMT, BIRC7, BLVRB, BMP7, BRAF, BRD4, BRD9, BRPF1, BST1, BTK, C1R, C1S, C8G, CA1, CA12, CA14, CA2, CA4, CA5B, CA7, CA9, CALCRL, CAPN1, CARM1, CASP1, CASP3, CASP6, CASP7, CASP8, CBR1, CCKAR, CCKBR, CCL5, CCNA2, CCNT1, CCR2, CCR3, CCR4, CCR5, CCR9, CD1A, CDA, CDC42, CDC7, CDK2, CDK4, CDK5R1, CDK6, CDK9, CES1, CFB, CFD, CFTR, CHEK1, CHIA, CHIT1, CHRM2, CHRM3, CHRM5, CHRNA3, CHRNB1, CHRNB4, CHRNG, CLK1, CMA1, CNR1, CPB1, CRAT, CREBBP, CSK, CSNK1G2, CSNK2A1, CSNK2B, CTNNA1, CTSB, CTSD, CTSG, CTSK, CTSS, CTSV, CXCR1, CXCR2, CYP1A2, CYP26A1, CYP2A6, CYP2C9, CYSLTR1, CYSLTR2, DAPK1, DCK, DDX6, DHFR, DHODH, DPEP1, DPP4, DPP8, DPP9, DRD1, DRD2, DRD3, DRD4, DRD5, DTYMK, DUSP6, ECE1, EDNRA, EED, EGFR, EHMT1, EIF4A1, ELANE, EPHA2, EPHB4, EPHX2, ERBB2, ERBB4, ESR1, ESR2, ESRRA, ESRRG, F10, F11, F13A1, F2, F3, F7, F9, FAAH, FABP4, FABP5, FABP6, FAP, FBP1, FDPS, FFAR1, FFAR2, FGFR1, FGFR2, FHIT, FKBP1A, FLT1, FLT4, FNTA, FNTB, FUT6, GABRG2, GALE, GBA1, GBA2, GCK, GLO1, GM2A, GNPDA1, GP1BA, GPI, GPR34, GPR55, GRIN1, GRIN2A, GRIN2B, GRM2, GRM4, GSK3B, GSR, GSTA1, GSTM1, GSTP1, GSTT2B, HAGH, HCAR2, HCK, HCRTR1, HDAC1, HDAC10, HDAC3, HDAC6, HDAC8, HEXB, HINT1, HK1, HLCS, HMGCR, HNMT, HPN, HRH1, HRH2, HSD11B1, HSD17B1, HSD17B11, HSD17B2, HSD17B3, HSP90AA1, HSPA1A, HSPA8, HTR1B, HTR1D, HTR2A, HTR3A, HTR6, ICAM2, ICMT, IDH1, IDO1, IGF1, IGF1R, IGFBP3, IKBKB, IL2, IMPA1, IMPDH1, IMPDH2, INSR, IRAK4, ISG20, ITGA4, ITGAV, ITGB3, ITGB5, ITK, JAK2, JAK3, KDM1A, KDM5A, KDM5C, KDR, KIF11, KIT, KLKB1, KMO, KYAT1, LARS1, LCK, LCN2, LDHB, LGALS1, LGALS2, LGALS3, LGALS4, LGALS7, LGALS8, LGMN, LSS, LTA4H, LYZ, MAN1B1, MAOA, MAOB, MAP2, MAP2K1, MAP3K14, MAP3K9, MAPK1, MAPK10, MAPK14, MAPK3, MAPK8, MAPKAPK2, MC3R, MC4R, MC5R, MCL1, MDM2, ME2, MET, METAP1, METAP2, MGLL, MGMT, MIF, MKNK1, MME, MMP1, MMP12, MMP13, MMP2, MMP3, MMP7, MMP8, MMP9, MTAP, MTHFD1, MTOR, NAAA, NADK, NAMPT, NCS1, NMNAT1, NMNAT3, NOS2, NOS3, NOX4, NPR3, NPY1R, NPY2R, NQO1, NQO2, NR1H2, NR1H3, NR1H4, NR1I3, NR3C1, NR3C2, NTSR1, OPRD1, OPRK1, OPRM1, OTC, P2RY12, PADI4, PAH, PAK6, PAPSS1, PARP1, PCK1, PDE2A, PDE3B, PDE4A, PDE4B, PDE4D, PDE5A, PDE7A, PDE8B, PDE9A, PDHB, PDK2, PDPK1, PGF, PGR, PIK3CD, PIK3CG, PIM1, PIM2, PIN1, PLA2G10, PLA2G2A, PLA2G4A, PLAU, PLG, PLK1, PLK4, PNMT, PNP, PNPO, PPARA, PPARD, PPARG, PPIA, PPP5C, PREP, PRKACA, PRKCA, PRKCQ, PRKDC, PRSS1, PRSS3, PSMB5, PTGER2, PTGER3, PTGER4, PTGES, PTGS2, PTK2, PTPN1, PTPN2, PTPRA, PYGL, QPCT, RAB11A, RAB5A, RAC2, RARA, RBP4, RCOR1, REG1A, REN, RHEB, RHOA, RNASE3, RNASE4, RORA, ROS1, RTN4R, RXRA, S100A9, S1PR2, S1PR3, SCN3A, SDS, SEC14L2, SELP, SERPINA1, SHBG, SHMT1, SIGMAR1, SIRT2, SLC22A12, SLC28A2, SLC29A1, SLC5A2, SLC6A2, SLC6A3, SLC6A4, SOAT2, SOD2, SORD, SPARC, SPHK2, SRC, SRD5A2, SRM, SSTR2, SSTR5, ST14, SULT1E1, SULT2A1, SULT2B1, SYK, TACR1, TACR2, TARS1, TBXAS1, TGFBR1, TGM3, THRA, THRB, TLR7, TMIGD3, TMPRSS6, TNF, TNK2, TNNC1, TOP1, TOP2A, TPH1, TPI1, TPSAB1, TRAPPC3, TREM1, TRPV1, TTR, TYMP, TYMS, UCK2, UMPS, VARS1, VDR, WAS, WDR5, XDH, XIAP, YARS1, ZAP70
Column: Table1.DOCX-0-Gene_name
Caption: Click here for additional data file

Genes (45): ABCC8, AKT2, BLK, CAPN10, CCR5, CEL, CTLA4, DNAJC3, FOXC2, GCK, GLIS3, GPD2, HMGA1, HNF1A, IAPP, IER3IP1, IFIH1, IGF2BP2, IL1RN, IL2RA, INSR, IRS1, IRS2, ITPR3, LIPC, MAFA, MAPK8IP1, MIA3, MTNR1B, NEUROD1, PAX4, PDX1, PTPN22, RETN, RRAD, SLC30A8, SUMO4, TAGAP, TBC1D4, TCF7L2, UCP3, VEGFA, WFS1, YIPF5, ZFP57
Column: Table4.DOCX-0-Gene_name
Caption: Click here for additional data file

Genes (97): ABCC8, ACE, ACTN4, AGER, AKT2, APOL1, APPL1, AQP2, AVP, AVPR2, BLK, CAMK4, CAPN10, CCR5, CEL, COL4A3, COL4A4, CTLA4, DDN, DNAJC3, ELAVL1, ENPP1, EPO, EZR, FHL2, FOXC2, GCK, GLIS3, GPD2, HDAC1, HDAC2, HFE, HMGA1, HNF1A, HNF1B, HNF4A, IAPP, IER3IP1, IFIH1, IGF2BP2, IL1RN, IL2RA, IL6, INS, INSR, IRS1, IRS2, ITPR3, KCNJ11, KLF11, LIPC, LMX1B, MAFA, MAPK8IP1, MIA3, MTNR1B, MYH9, NEUROD1, NOTCH1, NOTCH4, NPHS1, NPHS2, PAX4, PDX1, PLAUR, PON1, PPARG, PRKCA, PRKCB, PRKCH, PTPN22, PTPRO, RAB11B, RETN, RHOA, RRAD, SIRT6, SLC2A2, SLC30A8, SMPDL3B, SOD2, SPINK1, SUMO4, SYNPO, TAGAP, TBC1D4, TCF7L2, TGFB1, TNFRSF1B, TRPC1, TRPC6, UCP3, VEGFA, WFS1, YIPF5, ZFP36, ZFP57
Column: Table3.DOCX-0-Gene_name
Caption: Click here for additional data file

Paper: PMC9880420
